Paper: PMC6036720
Source: Rummagene, which extracts columns of genes from supplementary tables. Genes are given as human symbols even where the study used another organism, and not in the table's order.

Column: jcav09p2357.nxml--Gene_expression
Caption: Table **4**  Prognostic values of MCM genes expression in HCC OS of TCGA cohortMCM2LowHighMCM3MCM4MCM5MCM6MCM7
Genes (6): MCM2, MCM3, MCM4, MCM5, MCM6, MCM7
